Paper: PMC11736712
Gene lists read by software from the paper's tables and supplementary files (Rummagene). Names were converted to human gene symbols, whatever the organism studied; row order is not kept.

Column: DAD2-17-e70054.nxml-TABLE_1-SCD_term
Genes (5): SCD, NR3C2, CCL3, DYM, SERPINB3
